Paper: PMC4736614
Gene lists read by software from the paper's tables and supplementary files (Rummagene). Names were converted to human gene symbols, whatever the organism studied; row order is not kept.

Column: 12864_2016_Article_2371.nxml--Symbol_ID
Caption: A total of 2**1**  Differentially expressed proteins detected in the liver of AA broiler chickens fed the dietary probiotic E. facecium aLTFPIT54ALBPIT 54FGBFGGCATEPHX2HSP90B1ANXA6GSTM2ENO1IMMTPGPADH6PCK2PGK1AARSHGDBHMTPDIA4GOT1CTHP4HBPDIA3EEF2ALDH1A1AKR1D1RGNAPOA1FABP1ATICDPYSNME4
Genes (32): RGN HSP90B1 EPHX2 ALB LTF AKR1D1 IMMT BHMT ENO1 CTH PGP FGB NME4 ADH6 ATIC PDIA3 DPYS PGK1 PDIA4 EEF2 AARS1 P4HB GSTM2 FGG GOT1 FABP1 CAT ALDH1A1 HGD APOA1 PCK2 ANXA6
